Paper: PMC11483554
Source: Rummagene, which extracts columns of genes from supplementary tables. Genes are given as human symbols even where the study used another organism, and not in the table's order.

Column: CAC2-44-1106-s001.xlsx-S_Table_S3-Unnamed_1
Genes (11): VCAM1, COL1A1, LGALS3BP, JUNB, IRF7, SERPINE1, TGFB1, PDGFB, TBP, IL6, MX2
